Source: Rummagene, which extracts columns of genes from supplementary tables. Genes are given as human symbols even where the study used another organism, and not in the table's order.

Genes (19): CCL20 CCR7 ENG FYN GDF10 HBEGF HMOX1 IKBKE IL15RA IL7R LGMN NR1I2 OSM PTX3 RNASE2 TLR2 TNFRSF11B TNFRSF4 VDR
Column: fgene-13-1064432.nxml--Genes
Caption: with HCC based on the risk coefficients and expression of the 19 genes screened (**Table 1**)  Immune-associated signature genesIL15RAENGRNASE2HBEGFTNFRSF4PTX3TNFRSF11BHMOX1IL7RTLR2LGMNCCL20VDRNR1I2OSMCCR7FYNIKBKEGDF10

Paper: PMC9780543
